Paper: PMC10850750
Gene lists read by software from the paper's tables and supplementary files (Rummagene). Names were converted to human gene symbols, whatever the organism studied; row order is not kept.

Column: mmc2.xlsx-DEGs-DEGs_padj_0_05_and_baseMean_5
Genes (247): PCYT1B ITGAV INPP5J PDK4 SLC26A6 PARP14 TNS2 KLF6 VCL TFPI APOL1 PGC CHST12 MERTK DIPK2A KLF9 FOXP1 MATN3 PTGDR2 ANGPTL4 ACSL5 KLF15 ANKS1A KALRN SBK3 LGI4 HERPUD1 TBXA2R ZNF114 IP6K3 TBC1D2B SEMA3C LOC128125822 PLA2G12B TP53INP1 SORT1 TRIM24 HDAC1 STX7 DGKK ABHD2 LRRFIP2 PNMT MAOA PALM2AKAP2 NR1H4 MBNL3 SLC23A2 SLC37A4 DNAJC15 NFE2L3 HELZ2 TBL1X INSIG2 SNX8 ESYT2 ZNF579 CES4A RASSF4 GNAI1 RHOBTB3 AIMP1 PTPRJ SPSB1 ELP1 FABP1 CCDC68 CLEC2D CDK19 SAMHD1 CYP8B1 OIT3 TBX3 GPR153 DTX3L HID1 NFKBIA APOL2 SYBU GGT5 MYO1B CLIC3 EMP2 IL6R OSBPL11 EPPK1 CHST3 CKB ATAD2 EPB41L4B NRBP2 MRTFA SLC7A7 HOMER2 SUSD2 NTAQ1 DDIT4 PTP4A1 IL1RAP TRIM35 PARP9 ZXDB FKBP5 ZBTB20 MBNL1 NEDD9 CES3 SGMS1 CYP2W1 PACSIN2 UBALD2 ST3GAL6 NSDHL GNMT CEP70 KCNH2 SFRP5 NFE2L1 DOCK4 ACTA1 PKP2 DISC1 SMIM3 VSNL1 OGFRL1 PLXNA2 SLC16A6 ETNK2 CACNA1H ANGPTL1 NAGS ACSL6 CLMN ALKBH5 JAK2 JAK1 TNFAIP3 RPH3AL ABHD3 LFNG COX19 PSTPIP2 UGDH TXNIP SLC38A2 MT1E VCF1 RHOB NFKB1 ZNF652 SLC25A30 FAM177A1 AFP FZD4 QRSL1 SAMD8 HIPK3 PHF8 MX2 MT2A GRK3 ANKRA2 TSC22D3 BTG1 FAM169A MIXL1 SCNN1A PPL RCL1 NEK2 ERRFI1 FBXO31 HEG1 NEK10 ADGRG6 FAIM OTULINL ZHX2 FLVCR2 LYST DUSP1 PER1 FSTL3 HIF3A TYRO3 BDH1 CRY2 AKR1C1 GAREM1 NPC1L1 SBK2 CYP3A43 LANCL1 SART3 NOTCH2 NXPH3 TFEB NDRG4 STOM CEBPD ERAP2 SMYD5 KLF5 P2RY8 ZFAND5 TEAD1 AASS SOX5 STBD1 CAVIN2 CDS1 LEPROT ZBTB2 PVR BATF CEBPA ACSL1 PAQR8 FOSL2 RHPN1 SMOC1 VAV3 CD36 RAB42 IFNGR1 CYP3A5 STX2 TM4SF1 F2R KLHL14 TMEM87A TOR1AIP2 MREG AOPEP PHYHIPL PLXNC1 P4HA1 TMEM37 NFIC HSD17B11 ART4 NFE2L2 HMGCR CHADL UPP2 ARHGAP40 USP2

Column: mmc2.xlsx-DEGs-Unnamed_1
Genes (249): VCL ACSL1 NEDD9 TMEM87A HERPUD1 ZXDB HEG1 MT-CO3 STX2 PHYHIPL IL6R CYP2W1 TBC1D2B LEPROT CEBPA OGFRL1 NDRG4 TP53INP1 DTX3L MIXL1 PGC TNFAIP3 FAM177A1 ST3GAL6 NXPH3 MERTK VAV3 EPB41L4B PALM2AKAP2 SMYD5 JAK2 STX7 UBALD2 CYP8B1 PVR F2R PPL TNS2 ARHGAP40 TFEB FBXO31 PLA2G12B P4HA1 COX19 LRRFIP2 BTG1 ZNF114 ANGPTL4 HIF3A CEP70 MREG QRSL1 VSNL1 SAMHD1 OSBPL11 CCDC68 ANKS1A CD36 ANKRA2 OTULINL BDH1 HSD17B11 GNAI1 ERRFI1 HDAC1 ATAD2 AIMP1 CRY2 PSTPIP2 MT-CO1 ACSL6 MRTFA RPH3AL PKP2 TBXA2R FABP1 HELZ2 TXNIP AASS CHADL DIPK2A SUSD2 KLF5 MAOA ERAP2 SNX8 NFE2L1 TRIM24 CLIC3 CHST12 DDIT4 PTGDR2 GAREM1 NPC1L1 LFNG IL1RAP ACTA1 SOX5 SGMS1 TMEM37 ABHD2 CYP3A43 PLXNA2 P2RY8 TBX3 GNMT INSIG2 TRIM35 NR1H4 CES3 FZD4 SFRP5 ZNF579 OIT3 UPP2 EMP2 NEK10 ADGRG6 MT2A NEK2 FKBP5 SEMA3C KLF6 SMIM3 PAQR8 SPSB1 HOMER2 HMGCR CHST3 SLC16A6 RHOBTB3 EPPK1 IP6K3 FLVCR2 PER1 MBNL1 ZHX2 ABHD3 BATF KLF15 DNAJC15 RCL1 SLC23A2 KALRN SLC37A4 ZBTB20 NFKBIA KCNH2 LANCL1 PCYT1B SLC26A6 DISC1 CES4A CLEC2D ITGAV RHPN1 ZBTB2 HIPK3 PARP14 ART4 TYRO3 MT1E PNMT NOTCH2 AOPEP ETNK2 NAGS PACSIN2 JAK1 PLXNC1 NFKB1 APOL1 NTAQ1 CYP3A5 AFP STOM SLC38A2 DOCK4 SLC25A30 MT-CYB ZFAND5 AKR1C1 SLC7A7 ACSL5 SAMD8 UGDH SART3 GRK3 ANGPTL1 MX2 NSDHL CEBPD NFE2L3 USP2 INPP5J FAIM SORT1 TBL1X TFPI CLMN MBNL3 APOL2 PARP9 TSC22D3 CAVIN2 PHF8 FOXP1 DGKK RAB42 KLF9 RASSF4 GPR153 MATN3 CACNA1H TOR1AIP2 TEAD1 CKB PTP4A1 RHOB SCNN1A NFE2L2 NFIC PDK4 TM4SF1 ALKBH5 FSTL3 SBK2 SYBU MYO1B ZNF652 FOSL2 PTPRJ STBD1 ELP1 VCF1 DUSP1 FAM169A LGI4 CDK19 ESYT2 HID1 SBK3 SMOC1 LYST GGT5 KLHL14 CDS1 IFNGR1 NRBP2
